Paper: PMC4595607
Source: Rummagene, which extracts columns of genes from supplementary tables. Genes are given as human symbols even where the study used another organism, and not in the table's order.

Column: ncomms9192-s6.xlsx-NCBP3_over_NCBP2-Unnamed_1
Caption: Supplementary Data 5Data tables for the quantification of transcript binding to NCBP3 and NCBP2 measured by RIP-Seq
Genes (711): IFT25, H2AC13, CFL2, H2AC16, PHYH, LLPH, TTC1, UBXN8, FTL, BRD9, RPS2, FAM3C, H4C16, SNX24, RPL21, STX4, RPS24, SNRPG, ACTB, CHRDL2, NSRP1, PABPC1, RPL39, ID2, IFITM2, MTPAP, RABGGTB, S100P, ATP6V0C, PCBP2, VMA21, TBCC, MRPL32, CHMP4A, C19orf53, H3C10, LAMTOR2, SEC11A, CSNK2B, TOMM7, H2BC11, NDUFA2, CETN2, RPL37A, RPL23A, GNG10, SERPINI1, RPL38, NAA38, CMAS, PRR13, SMARCE1, NFU1, TMEM126B, PPP3R1, COX14, RPL27A, SPIDR, POR, ZNF830, CAPNS1, NDUFS6, KIAA0825, MAGOHB, SRRM2, RAD51AP1, CLN3, RPS15A, DCUN1D1, SSR4, ALG14, CCNI, NDUFA5, GOLT1B, STEAP4, OLR1, LAMTOR5, TIMM8B, C2orf42, TMEM179B, EIF1, ZC3H11A, KRTCAP2, ZNRF3, RPS27, RPS14, C2orf76, NDUFB1, ATP5ME, RPL32, ZBED11, KDELR1, SEC61G, SLPI, CTH, LSM3, ING2, UBXN1, COX6C, SDHAF4, NRM, CAV1, AMD1, PSME3IP1, HSP90B1, PSMC3IP, H3C7, IFI30, MRPS28, TAF13, ICAM1, FNBP4, MORF4L1, IFITM1, H2AC12, RTL8A, PPIL1, FKBP2, OARD1, HNRNPM, CFAP36, POLR2L, ZCCHC10, IMMP1L, MRPL1, TCEAL9, ATP5MG, B2M, UBE2K, GPCPD1, NDUFS5, WASHC3, CDC26, TMEM223, LSM2, RBX1, NUCB2, PTMA, NPM1, DEMA1, SPA17, H4C1, CBY1, HNRNPD, ZNF195, PDCL3, PI3, MED4, PNRC1, MAL2, SF3B5, EIF3F, POLR2I, STMP1, TM9SF3, IER3, MBD2, STX18, C19orf33, H2BC9, CYCS, ARLN, RBIS, RPS29, FCF1, MRPL46, TTC3, SNRPE, TUBA1C, AGPAT1, ATP5MJ, CENPK, SGCE, CAVIN3, TAF1D, ATOX1, TMEM97, TMEM69, PDS5A, SRP9, CHMP1B, RNF213, TMBIM4, MRFAP1, CAMTA2, H3C13, RNF5, CARD16, CISD2, MED10, OPHN1, RCAN1, KGD4, SKA2, UQCRB, SLIRP, LAMTOR4, S100A6, H3C1, EMP3, SCGB3A2, RPL35A, TRIO, NUS1, PI4K2B, HACD2, SORBS2, H2AC20, TMEM256, DYNC1LI1, MGST1, GRINA, GAR1, COX8A, VPS26A, THRAP3, LSM6, RPS26, CHURC1, RPL23, SNU13, RGS10, TSLIG1, MICOS10, ORMDL1, USP47, MSI2, H2AC8, XPNPEP3, AAMDC, BRK1, COX7C, CTPS1, TRAPPC11, ATF4, HIGD1A, CST3, SAA1, SMIM10, FTH1, C12orf57, THAP2, UXT, ZFP36L1, TMEM230, PFDN6, PIGW, RPS27A, CNFN, DHTKD1, TPRKB, H1-6, PPDPF, CYBA, PAXBP1, SACK1D, CXCL2, IFITM3, EPGN, UQCR11, NMI, COX6A1, H2AC17, CREM, ATP6V0E1, TRAF2, EIF4E, LMBRD1, ING3, TCEAL1, EBP, TIMM9, TMSB4X, HMGN5, MYADM, CSTF3, SFT2D1, RPLP0, NICOL1, GABRE, DNAJC8, COMMD6, PTTG1, RAB18, MCEE, GPX8, RNF145, LSM7, H2AC14, TMEM192, ITGAE, TMEM258, ELOC, C3, CD47, GTF2H5, SVIP, EAPP, RPL5, UBXN6, TMEM219, CRTAP, ZNHIT3, PERP, ALG8, BOP1, RPL29, PILRB, PIGK, MRPL47, RPGRIP1L, PTPN4, FAU, TMEM205, TMEM107, ERP29, NUB1, RPL31, TMEM60, RSRC1, ARL3, ZMAT2, ATP5PF, UBL5, MYBBP1A, TCEAL8, AIDA, RTN3, GEMIN6, ZFAND2A, VMP1, POP1, MAT2A, BCL3, TBL2, LGALS1, NUPR1, CALCOCO2, LYSET, TCAIM, RPS11, TMBIM1, YBX1, OST4, CCDC59, YBEY, YAF2, RPS28, DERL2, RPL41, VKORC1, POLR2F, PDAP1, LAMA1, RHOQ, CCNL2, DUS1L, CLASP2, SELENOK, UBE2A, OSTC, H1-5, CT83, SNRPF, UTP3, ATP5MF, SSBP1, ATXN3, MRPS21, UBE2B, PIN4, UQCR10, PIGP, GLRX, RPS27L, CETN3, CSAG1, GOLGA8B, PIGC, PGRMC2, RPF1, CCPG1, SEC62, FRA10AC1, PPIL3, MEA1, MRPS18C, H2AC11, IL6, SETD9, H3C3, SPTSSA, FKBP7, HMGB2, BMS1, C14orf119, TMEM45A, GPR137, TMEM139, H2BC5, USF1, CFAP68, KRT10, NDUFA3, RPS13, PRSS21, SFR1, COX19, COPS9, NUDC, ASNSD1, CDK2AP2, STK32C, MRPS9, TIFA, EIF3J, RPSA, RPL26, INO80C, TMEM186, DMAC1, MGAT1, CNIH4, G3BP1, COX5B, NSA2, NDUFA1, SMDT1, VAV3, TMEM156, ACYP1, RNASEK, H3C2, SYF2, PRRC2B, FXYD5, TMA7, LRRC61, ZCCHC17, SLC27A5, TANK, H3C4, PTDSS1, H2AC7, H2BC17, UBA52, GINS3, PSMB4, H4C2, POLR2K, KIAA1143, MED7, PSMC1, CHMP4B, DYNLRB1, ADARB1, SUGP2, CFDP1, NOPCHAP1, H4C9, EIF4A2, CTSC, PRR3, PDCD11, ANP32E, PTS, DYNLT1, ENY2, MIF, MGST3, DDRGK1, SFSWAP, PPP2R5C, CHMP3, RPLP1, TMED7, AZIN1, NAA25, RPS25, LSM5, TMEM126A, TMBIM6, SPCS2, NDUFAF2, ALG9, RBMS2, SUMO1, H2AC4, H2BC21, KDELR2, H2BC14, H4C8, TBCA, NPTX1, TMEM33, NAGK, IDE, SLC30A6, H2BC15, SMIM26, PHF5A, ATP5MK, LYAR, SDC4, JPT1, ZNF576, MOCS2, LZTFL1, SYPL1, ZNF121, S100A10, FAIM, SERINC1, PHF12, TMEM147, H2BC13, MIX23, MAGOH, LETMD1, RABAC1, RBM8A, ATP5IF1, KHDC4, CXCR4, HSPE1, H4C3, H2AC15, MAP1LC3B, TCIM, SH3BGRL3, TMEM167A, PRRT1, EIF1B, H2AC25, ARF4, OGT, CA11, MYBL2, EIF2S2, CRIPT, MTLN, TDP2, COX17, COMMD1, RIDA, UQCC2, PFDN1, H4C11, EIF3E, MRPL22, NOP10, H4C5, MRPL33, CKS2, RPL10, RPL22, ZNF627, RPL18A, ARL1, DNAJA1, NUTF2, PCGF2, CENPU, HS2ST1, RANBP17, TXNDC17, GALNT1, RPSA2, CTDNEP1, MRFAP1L1, ZNF692, RPS21, HNRNPA0, CSTB, DPM3, MT2A, PFDN4, RPS18, PSENEN, NCBP3, KIF9, LYPLAL1, CAV2, GAS1, PIGU, TM9SF2, LAMP2, CRKL, SNRPD2, MCTS1, DYNLL1, INTS8, RPS20, HIGD2A, PEX13, RPA3, THOC7, MRPS31, SSR3, UBE2V1, IER3IP1, SRP14, CHCHD5, NDUFC1, POMP, COX16, RPL22L1, H2BC3, FAM24B, SDHAF3, PDE4B, UBE2L3, COX7A2, COX6B1, H2BC26, TMEM242, NUDT1, GGCT, COQ8B, MITD1, MYCBP, ZNF580, ERH, TSPAN6, CNIH1, ALG10B, GNG5, OTULINL, UQCRH, GRK2, COX7B, RSL24D1, MPHOSPH6, EFCAB11, CDADC1, PAPOLA, ATP5MC2, DYNLT3, SEC11C, HSBP1L1, UBE2V2, YPEL5, CUL4B, H2AC6, MAP3K8, PRCP, ROMO1, KANSL1, EBAG9, RPS12, TERF1, CRIP1, RPL36AL, SEC61B, VCP, HSBP1, DPCD, CHCHD10, RPL34, COMMD10, NDUFA7, PARL, PET100, NDUFA12, DAP, MIS12, RPL27, POLR2J, POLR1B, ZNF480, TMEM116, CRBN, RPS23, RPS19, ATP5F1E, RAP1A, INCENP, EPB41L2, DEGS1, RPS16, MND1, RPS10, FKBP3, AHCTF1, GNG11, EMC6, LEPROT, NDUFB8, CCL2, USP36, RANBP6, CEP170, PFDN2, MZT1, MRPL52, H3C8, NDUFA8, UNC50, EIF4E2, SNAPC5, HMGB1, NDUFA13, H2BC18, RPL36A, SEC63, LZTR1, MDM4, COXFA4, CMC2, NAP1L1, MAGEF1
